Source: Rummagene, which extracts columns of genes from supplementary tables. Genes are given as human symbols even where the study used another organism, and not in the table's order.

Genes (19): ATP6V0A1, CRX, CRYGB, ELOVL4, GNB3, GRK1, HEPACAM, IMPG1, KCNV2, MYO7A, OPN1LW, OPN1MW, PDE6H, PRPH2, RS1, STX3, TDRD7, TMEM98, TRPM1
Column: nihms964955.nxml--Eye_Gene
Caption: 3. Interestingly, nineteen of these genes have been previous linked to human eye disorders (**Table 1**)  Cavefish genes with significant promoter hypermethylation and reduced expression are associated with human eye disordersNineteen genes with both substantially increased methylation within the 2 Kb of genomic DNA upstream from the transcriptional start site (≥ 15% increase, p ≤ 0.05) and substantially decreased gene expression (fold decrease ≤ 1.5, p ≤ 0.05) in CF eyes compared to SF eyes that have also been linked to human eye disordersSTX3IMPG1GNB3RS1ELOVL4TRPM1KCNV2HEPACAMCRXPDE6HPRPH2TMEM98GRK1MYO7AATP6V0A1TDRD7OPN1MWCRYGBOPN1LW

Paper: PMC6023768
